Paper: PMC10161439 (part 2 of 2)
Gene lists read by software from the paper's tables and supplementary files (Rummagene). Names were converted to human gene symbols, whatever the organism studied; row order is not kept.

Column: 13058_2023_1648_MOESM6_ESM.xlsx-THZ531_1_uM-GeneID
Genes (148): ERCC6, RSF1, FBXO34, RPS24, ZNF574, DOT1L, CAPN7, TUT4, RANBP10, PRR12, SMURF1, FOXK2, RAI1, VIRMA, LATS2, STXBP5, STAM, PCF11, BTBD9, STMN1, SH3BP4, TRAPPC10, ST3GAL1, BPTF, NBPF9, PIAS1, VANGL1, SGO2, PLEKHM3, CWC22, ARID5B, ANKLE2, NBPF3, KCTD3, CNST, PDE1C, E2F3, STAG1, LRCH3, WDR7, UPF2, NUP42, NAV3, YEATS2, TRAF6, PKD2, ZNF462, TULP4, BCOR, SOS1, ANKRD54, RNF38, ACVR1B, CNOT4, ITPRID2, MRTFA, MCM10, INTS7, ATL2, POLH, DOCK5, BLTP3A, CBL, UTRN, CEP85, TNRC6C, MAGI3, MARCHF3, SPRED1, MGA, STK17B, PUM2, JAK2, H2BC15, TASOR, ZFPM2, TRIM33, BROX, EGFR, AGAP1, ANKRD17, DCAF1, SHQ1, WDFY3, UBXN7, NBPF8, ROR1, KMT2C, EXO1, ARFGEF1, GAN, NCOA5, LMX1B, SPEN, AEBP2, CHST10, GLI3, CBLB, CUL1, NDC80, DIDO1, TGIF1, KIF18A, TAF1B, SIPA1L3, BRAF, NRDE2, EIF2AK3, RIC1, HELZ, CHIC2, TRIM5, USP13, FNBP4, ZFX, ZMAT3, PSD3, APOLD1, GDAP2, RNF216, EDRF1, BAZ1B, ANKRD13C, FBXO28, NAV1, SLC25A37, CABLES1, ARK2N, SSH1, NDST1, BCAR3, LRRFIP2, MID1, BET1L, METTL3, KLHL42, HS3ST3B1, PGS1, KLHL24, RPS6KC1, NCOA6, WTAP, ZZZ3, ANKRD33B, POMK, CEMIP2, IREB2, TASOR2

Column: 13058_2023_1648_MOESM5_ESM.xlsx-Gene_lists-DNA_damage_genes_Fig_5f
Caption: To explore whether additional mechanisms contribute to the effect of ABCG2 inhibition on THZ**5**  Additional file 5: Table S4. Differential gene expression data from RNA-sequencing upon 8 hours treatment with THZ531, lapatinib, nilotinib and combinations in Hs578T
Genes (217): PRIMPOL, CETN2, SLX4, UNG, MUTYH, EXO1, POLD2, XRCC3, MPLKIP, HUS1, UBE2A, PALB2, MUS81, POLE3, RPA4, POLM, RAD52, ATRIP, MNAT1, RAD23A, SLX1B, POLD4, POLN, ERCC5, FANCA, TDP1, RAD1, PMS1, RBBP8, NUDT18, GTF2H5, SPIDR, CHAF1A, XRCC2, RMI1, ATR, FEN1, MPG, ERCC8, FANCI, ZSWIM7, CDK7, PMS2, FANCF, TREX2, SHLD3, GTF2H2, OGG1, GTF2H1, RAD51, HLTF, NABP2, DCLRE1A, USP1, SMC5, FAAP20, RAD50, RECQL, NBN, CLK2, ATM, PARG, RAD51B, ENDOV, ALKBH3, SWSAP1, MGMT, RNF168, APLF, FAN1, BRCA1, TP53BP1, RECQL4, DCLRE1C, SLX1A, FANCL, RPA2, BRCA2, MRE11, SETMAR, POLQ, CHEK1, DUT, SPRTN, RAD17, TOP3A, ERCC6, ERCC3, XAB2, DMC1, MLH3, HERC2, POLG, PER1, RAD54L, POLE4, ABRAXAS1, BARD1, DNPH1, FANCG, FANCB, PARPBP, FANCD2, SMC6, NEIL3, PARP2, LIG1, RIF1, PRPF19, XPC, UBE2B, GTF2H4, PAXIP1, ATRX, RPA3, MBD4, PNKP, DDB1, SHPRH, GTF2E2, CHEK2, MDC1, POLE2, MSH3, RPA1, EME2, TDP2, SMUG1, SHLD1, RDM1, BRIP1, LIG4, XRCC6, EXO5, FANCC, RNF4, NUDT1, UBE2V2, UBE2N, POLL, ALKBH2, APEX2, RNF8, FANCM, PDS5B, POLE, BLM, RAD23B, PARP1, TREX1, MSH4, DNTT, RRM2B, APTX, HFM1, TP53, RAD54B, SHLD2, MAD2L2, NUDT15, POLB, POLA1, ERCC4, H2AX, UVSSA, PARK7, RECQL5, UBE2T, WDR48, XRCC4, TDG, XRCC5, NTHL1, CCNH, DDB2, NHEJ1, WRN, POLK, REV3L, POLI, MSH2, GTF2H3, XPA, DNA2, MSH6, POLH, MSH5, DCLRE1B, HMCES, GEN1, REV1, RAD18, ERCC1, APEX1, PCNA, RAD9A, TOPBP1, RAD51D, EME1, PRKDC, FAAP100, MMS19, NEIL2, LIG3, SWI5, FANCE, XRCC1, RAD51C, NEIL1, FAAP24, POLD3, SPO11, ERCC2, PARP3, POLD1, MLH1, SEM1

Column: 13058_2023_1648_MOESM5_ESM.xlsx-Gene_lists-Transcription_factors_Supplementary_Figure_9
Genes (1154): ZNF596, ZBTB37, ZNF200, MYNN, CEBPZ, THAP2, ZBTB33, ZNF91, ZNF526, ZNF28, THAP3, ZNF879, GBX2, POGK, ZBTB17, ZNF416, FBXL19, TFAP2A, SIM1, ZFP41, PAX6, E2F7, ZNF354A, ZNF507, ZNF724, ZXDA, MAFK, JDP2, JRK, USF2, TRPS1, ZNF598, ZSCAN25, PRDM4, TFCP2, ZBTB34, ZNF442, RBSN, TFAP4, ZNF331, EBF2, ZNF490, ARID2, ZNF674, RREB1, ZBTB44, ZNF280C, KAT7, ZNF608, THRB, NCOA3, HNF4G, CREB3L1, ZNF580, CREBL2, HIC1, KCMF1, HOXA11, DLX5, HOXB5, ZNF765-ZNF761, ZNF551, ZBTB18, EBF4, CARF, HOXB3, ZNF559, ZNF615, SLC2A4RG, ARNT, TCFL5, FOXO6, ZNF827, PAX9, TWIST1, ZIC4, LEF1, DLX6, FOXL1, FOSL2, STAT6, MBD3, ZEB2, STAT2, LHX9, HLX, SETDB2, SMAD3, OLIG2, ZNF84, TFDP1, ZNF236, MAFG, SAFB2, HES6, TOPORS, ZNF706, ELF4, KLF17, KMT2A, ZFX, ZNF226, ZNF44, ZNF527, ZNF232, ZNF451, ZKSCAN3, ZNF830, GRHL1, FOXH1, ZNF549, ZNF341, ZNF584, E2F8, ZNF587B, ZNF34, DLX4, ZNF726, TBPL1, ZNF215, ZNF681, ZNF529, PRDM15, KLF10, ATOH7, ZFP92, TSHZ1, PRDM10, MTF2, ZNF283, GPBP1, ZNF432, HOXA5, ZNF697, ZNF567, MSX1, NKX3-1, ZNF823, ZBTB48, ZNF585B, MYBL1, TFEB, NFIA, BCL6B, FOSB, REL, ZXDB, POU5F1, ATF1, NKX3-2, ZNF800, PURB, RLF, NR5A2, NFXL1, ZNF780A, GTF2IRD2B, AKAP8, HOMEZ, TIGD2, DR1, ZNF586, ZNF410, ZNF391, TBX15, TP73, TBX3, ZNF606, ATF6, ZNF671, IRF3, ZNF445, PRDM8, ZNF350, ZBTB21, ZNF579, ZFAT, HIF1A, ARNT2, HOXB8, NKX2-5, ZNF555, JRKL, TFAP2E, ZNF234, ZNF45, ZNF92, ZNF583, PBX3, ZNF514, THRA, TFDP2, CSRNP2, ZNF155, RORA, CENPA, SOX13, ZNF765, ZNF83, NCOA1, ZNF383, GTF2I, ARID3B, ZNF544, RELB, OSR2, ZNF69, ELF1, SKI, NPAS2, TET1, ZFP64, ZNF565, PATZ1, ZNF530, ZSCAN31, ZNF500, SMAD9, ADNP, ZNF408, ZNF587, ZSCAN30, VAX2, ASCL5, ZNF652, YY1, ZNF443, BATF3, GTF3A, FOXP1, SNAPC5, STAT1, BACH1, ZBTB3, FOXD1, POU2F3, HOXA10, ZNF655, ZNF692, ZNF419, PBX1, ZNF557, ZBTB11, ZNF546, ZNF212, NR4A1, MITF, DUXA, ATF7, ZNF302, HMGA2, NFATC2, ZNF385A, DDIT3, NR3C1, DNMT1, MLX, ZBTB46, ZNF195, ZNF791, NFIX, ZNF480, SOX9, ZBED5, HOXA4, ZNF572, ZNF395, MTF1, ZIC2, ZNF266, ZNF519, ZGPAT, CENPT, THAP12, ZNF354C, PAX8, ZBTB4, SOX4, DMTF1, E2F3, ZBED2, FOXC2, ZBTB14, SNAI2, KLF15, ZNF71, LHX6, ZNF543, HES1, SOX18, PHF21A, CSRNP1, PLAG1, NRL, ZNF248, ZNF513, ZNF282, ZBTB24, NR2C1, GLIS2, ZNF518B, MAFF, ONECUT2, ZNF816, ZNF473, PCGF6, USF1, PLSCR1, ARID5A, ZNF202, RUNX1, PRMT3, TRAFD1, TEF, ZNF121, MEIS2, ZNF205, TCF3, TBX2, ZNF319, HOXC13, DPF3, SETBP1, CDC5L, ZNF486, RFX3, ZNF43, HOXC6, NFIB, ZNF518A, GLYR1, NRF1, ZNF324B, GZF1, ZNF714, SMAD4, KDM5B, ZBTB40, ZKSCAN8, NR6A1, FOXF2, ZSCAN32, HINFP, ZNF107, ZNF595, ZNF394, SP4, ZNF142, NFATC4, GTF2IRD2, ZNF850, ZNF300, ZFP69B, ZNF493, ZSCAN29, ELK4, SON, E2F6, ZNF594, ZFP69, KMT2B, POU2F2, ZNF41, MBD6, HOXC8, ZNF175, ZNF641, PRRX1, EOMES, ZBED6, NFE2L1, ZNF575, ZNF837, LIN28B, ZNF846, KLF5, ZNF672, NFKB1, HSF2, TIGD5, NFATC1, ZNF649, ETV4, KLF7, ZNF322, ZNF639, ZNF326, ZNF512B, PRDM1, SP110, FOSL1, THAP10, ZNF75D, CEBPB, ZNF284, ZNF469, TRERF1, CSRNP3, KLF11, SMYD3, BCL11B, ZBTB25, AEBP2, ZNF552, NAIF1, NFE2L3, ARID3A, MXD1, HIVEP1, STAT3, ZNF740, MEF2D, ZNF415, NR3C2, ZNF197, MYPOP, ETV2, ZBTB6, ZHX3, ZKSCAN1, ZNF860, ELK1, LCORL, ZFHX4, ZHX2, ZNF3, WIZ, RFX7, HIVEP2, CREBZF, MXI1, HEY2, ZNF57, FLYWCH1, ZNF273, ZBTB5, RBAK, TET2, DOT1L, AKAP8L, CREB5, HBP1, NFYC, VDR, GATAD2B, TIGD6, ZBTB42, NFYA, ZNF852, ZFTA, KLF2, TFAP2C, CC2D1A, NR4A3, NR1D1, EBF3, ZNF449, PPARD, VEZF1, ZNF227, NACC2, LMX1B, HMG20A, IRX3, ZNF425, TBP, DMRTA1, ZNF316, HIVEP3, GLI4, REXO4, ZNF268, KLF12, ZIC1, MAF, IKZF2, ZNF441, ZNF488, SIM2, PPARG, ZBTB7B, EGR1, ZNF704, ATF4, TTF1, ZNF180, YY2, RFX1, ZBTB45, TERF2, ZNF254, NFIL3, ZNF516, ZNF696, YBX1, ZNF775, MEIS1, ZKSCAN2, ZNF264, RAX2, NKRF, SP7, SP1, ZNF780B, HOXC11, SIX1, HOXA9, HOXA13, HMG20B, YBX3, DNTTIP1, CASZ1, MYC, ZNF708, ZNF35, ETV3, E4F1, USF3, MYB, PLAGL2, ZNF446, ELK3, ZNF385C, ZNF440, ZSCAN16, ZNF556, ZNF462, ZNF181, LIN54, ATMIN, ZNF843, ZNF398, ZNF786, TCF7L1, ZNF430, FOXK1, MLXIP, RXRB, ETV5, NR1D2, ZNF365, ZFP62, PHF20, ZNF778, ZNF821, ZNF687, JUND, ZIK1, HES7, KLF6, MTERF3, ZIC5, MBD2, ZNF160, E2F2, OSR1, ZNF680, SATB2, ZNF7, FIZ1, ZNF132, ZC3H8, CENPS, ZNF644, ZFP37, ZNF532, EPAS1, ATF3, MYSM1, ZNF250, ZNF707, ZNF26, STAT5B, TEAD2, ZNF766, JUN, NR2C2, HOXC9, RFX8, E2F1, IRX5, ATF2, ZNF773, TERF1, ZEB1, ZNF251, ZNF813, NR4A2, ZNF32, ZNF646, RAG1, KLF9, ZNF93, MYBL2, PRDM12, ZNF174, ZNF774, BACH2, ZNF746, FOXO1, ZNF414, ZNF620, ZNF184, HESX1, ZBTB35, ZNF317, ZNF747, ZNF417, IKZF5, ZNF165, MEF2A, SOX7, ZSCAN2, ZNF804A, ZNF865, DBP, ZSCAN12, PURA, FOXQ1, ZNF484, NFIC, TIGD7, BATF2, TEAD3, TGIF2, TGIF1, ZBTB39, ZBTB43, ZNF721, NFATC3, ZNF18, ZBTB26, NR2F2, CPEB1, LHX4, GLIS3, L3MBTL1, SNAPC2, SATB1, KDM2A, FOXM1, CXXC5, ZNF710, SALL1, ZNF70, ZNF12, SOX5, ZBED3, ZNF460, HSF1, HSF4, ARID3C, HOXD13, SALL4, SP140L, ZNF510, ZNF503, SIX5, AHR, ZNF703, TP53, ZSCAN22, MEF2C, ZNF14, MZF1, ZNF444, PRDM2, ZNF558, ZNF566, ZNF146, ZFP1, ZNF367, GMEB1, ZFHX3, HOXA3, ZNF875, ZNF654, ZNF511, ZNF689, ZNF789, FOXJ3, CAMTA1, ZFP91, ZNF550, HOXB7, HOXC4, ZNF287, ZNF335, MTERF4, ZNF561, ZNF787, HOXA7, ESR1, BAZ2B, ZNF19, PRDM6, ZSCAN9, ZNF33B, ZNF653, TBX19, ZFP14, ESRRA, EMX2, ARHGAP35, ZNF354B, ZNF143, NKX6-1, ASH1L, BPTF, FOXP4, THAP7, ZNF616, ZNF74, FOXF1, SMAD1, IRF1, ZNF333, GLI1, ZNF836, ZNF585A, BBX, CTCF, ZNF276, FOXO3, TCF4, ZNF771, PBX2, ZHX1, ZNF30, CIC, ZSCAN5A, ZNF700, ZNF684, ZNF329, JUNB, FOS, CEBPG, ZNF22, ZBTB20, MBNL2, ZNF423, ZKSCAN4, ONECUT3, MBD4, SREBF2, SRF, BNC2, MAX, ZNF547, ZNF777, ZNF37A, TBX4, ATF6B, MECOM, UBP1, TET3, ZNF668, XPA, ZFPM2, ZSCAN23, BMAL2, ZNF517, NFKB2, MEOX1, ZNF461, ZNF274, FOXN3, ZNF688, THAP1, E2F5, TEAD1, FOXJ2, HMBOX1, CREB3L2, ZNF222, ZNF785, ZNF619, ZNF624, ETV6, EEA1, PRRX2, BHLHE40, HOXC10, ZUP1, CENPX, GLMP, ETV1, IRF2, ZNF805, ZNF320, TCF12, ZNF396, SMAD5, RARB, ZNF576, ZNF501, ZNF318, ZNF628, SCAND3, FOXK2, KLF8, ZNF621, CAMTA2, CREM, RUNX3, ZNF433, NR1H3, ZNF33A, ZFP30, ZBTB38, CENPB, ZNF253, ZNF568, FLI1, NFX1, ZNF599, FOXA1, CEBPD, ZNF713, ZNF221, ZNF841, SKIL, HOXA6, ZNF691, ZNF717, FOXA2, FOXP2, SRCAP, ZNF280D, DLX1, ZNF675, AHCTF1, ZNF362, PRDM5, MAZ, TFE3, FOXN2, ZSCAN21, TIGD1, ZNF609, KLF3, AHDC1, ZNF562, MBD1, PAX2, PHF1, ATOH8, ERG, ELF2, FOXD2, BHLHE41, ZNF117, ZNF468, ATF5, ZBTB1, TCF7, ZNF77, PKNOX2, PREB, GATA3, SCMH1, ZBTB49, ALX4, ZBTB47, RARA, DEAF1, PITX2, ZNF521, ZNF571, LTF, HMGN3, TEAD4, PPARA, SREBF1, ZNF665, ZNF25, CEBPA, SHOX2, ZKSCAN5, NR2F1, ZFP82, ZNF358, CREB3, ZNF101, KDM2B, POU2F1, HOXB9, ETS1, PKNOX1, ZNF554, ZNF768, ZNF133, NFE2L2, MSANTD4, ZFP90, ZNF189, MNX1, E2F4, ZNF235, LCOR, CREB1, FOXO4, ZNF337, MGA, ZNF148, ZNF792, BAZ2A, EGR2, ZNF225, ZNF263, ZXDC, HOXA1, DZIP1, GTF2B, ZNF764, DPF1, ZNF136, TMF1, CLOCK, ZNF662, ZFHX2, ZNF211, BCL11A, RFX5, ETS2, MAFA, ZNF281, KIN, ZNF17, ZBED4, ZNF285, TWIST2, ZNF224, ZBTB2, NR2F6, ZBTB8A, PRR12, GATAD2A, ZNF169, GTF2IRD1, ARID5B, ZNF75A, ZNF214, ZNF81, NFAT5, MTERF2, XBP1, ZNF286A, MSC, ZNF548, ZNF701, CHCHD3, ZNF669, GPBP1L1, DLX2, CBX2, ZNF114, ZNF699, ZNF829, ZNF776, ZNF239, ZNF275, ZNF384, NCOA2, STAT5A, HEY1, ZNF436, IKZF4, MESP1, AKNA, ZNF600, ADNP2, ZNF808, KCNIP3, ZNF730, ZSCAN26, ZNF23, ZNF292, ZNF324, CXXC1, ZNF749, EBF1, ZNF407, ZNF497, ZNF138, ZNF16, ZNF782, BCL6, SP6, ZNF618, ZNF569, HIC2, ZNF431, RUNX2, ZNF347, DRAP1, THYN1, THAP8, ZBED11, SETDB1, ZNF614, POU6F1, ZNF256, EN1, ZBTB41, ZNF784, ZSCAN20, MXD4, ZNF267, ZNF814, ZNF304, NFYB, TSHZ3, THAP11, RXRA, ZNF888, ZNF605, THAP4, ZNF90, OTX1, ZNF577, HOXB2, ZNF607, SP3, RARG, ZNF528, THAP6, KLF4, DRGX, ZNF438, SP100, ZNF573, ZNF563, AR, GLIS1, CREB3L4, HOXB6, ZNF491, ZNF629, ZNF512, MXD3, SP2, CGGBP1, MSX2, ZNF76, NPAS1, ZNF420, ZNF260, ZNF627, ZNF496, ZNF525, GLI3, KLF13, FOXC1, ZNF613, GMEB2, ZNF230, GLI2, ZNF783, ZNF217, BRF2, REPIN1, SOX12, MYRF, JAZF1, PBX4, L3MBTL3, ZNF845, ZNF296, MNT, HOXA2, NME2, ZNF346, PITX1, THAP9, ZNF24, ZNF219, MTERF1, THAP5, SOX15, GATA2, ZNF213, ZNF611, ZNF592, WT1, TIGD3, EGR3, KLF16, HOXC5, ZNF524, DMBX1, MEIS3, HMGA1, ZNF112, ZNF581, FOXD3, GABPA, SOX6, ZNF772, SPEN, ZNF428, NR1H2, BMAL1, HES4, ZNF678, MECP2, ZNF487, ZFPM1, RBPJ, ZNF485, REST, ZNF343, ZNF79, ZZZ3, SOX30, ZNF799, TCF7L2, SGSM2, PRDM16, PA2G4, ZBTB7A, AEBP1, ERF, MAFB, ZNF134, ZNF589, ZNF574, ZNF664, ZNF426, PHF19, ZNF397, RELA, PIN1, CHAMP1, ZNF182, ZBTB10, ZNF770, ZNF48, POU3F1, ZBTB32, MSANTD3, ZNF506, SNAPC4, TSC22D1, ZNF207, GATA6, RBCK1, SIX4, ANKZF1, ZNF124, RFX2, SAFB, ZNF277, CUX1

Column: 13058_2023_1648_MOESM5_ESM.xlsx-Gene_lists-ZNF_Supplementary_Figure_9
Genes (399): ZNF579, ZNF461, ZNF195, ZNF7, ZNF507, ZNF432, ZNF213, ZNF510, ZNF511, ZNF501, ZNF641, ZNF337, ZNF319, ZNF425, ZNF417, ZNF250, ZNF569, ZNF528, ZNF275, ZNF324, ZNF823, ZNF485, ZNF284, ZNF649, ZNF398, ZNF493, ZNF583, ZNF787, ZNF684, ZNF322, ZNF415, ZNF441, ZNF451, ZNF25, ZNF749, ZNF442, ZNF212, ZNF621, ZNF764, ZNF276, ZNF568, ZNF653, ZNF559, ZNF490, ZNF713, ZNF112, ZNF274, ZNF287, ZNF678, ZNF674, ZNF239, ZNF189, ZNF358, ZNF850, ZNF773, ZNF117, ZNF114, ZNF514, ZNF556, ZNF765, ZNF443, ZNF200, ZNF706, ZNF446, ZNF121, ZNF500, ZNF331, ZNF497, ZNF526, ZNF615, ZNF69, ZNF639, ZNF852, ZNF341, ZNF562, ZNF30, ZNF84, ZNF37A, ZNF384, ZNF707, ZNF783, ZNF138, ZNF365, ZNF326, ZNF354C, ZNF214, ZNF791, ZNF254, ZNF207, ZNF860, ZNF251, ZNF585A, ZNF205, ZNF532, ZNF17, ZNF169, ZNF589, ZNF224, ZNF18, ZNF814, ZNF433, ZNF81, ZNF219, ZNF888, ZNF584, ZNF180, ZNF283, ZNF304, ZNF34, ZNF35, ZNF107, ZNF394, ZNF414, ZNF211, ZNF576, ZNF318, ZNF132, ZNF280D, ZNF354B, ZNF792, ZNF397, ZNF83, ZNF503, ZNF273, ZNF449, ZNF768, ZNF558, ZNF45, ZNF845, ZNF786, ZNF182, ZNF317, ZNF547, ZNF462, ZNF879, ZNF875, ZNF101, ZNF296, ZNF513, ZNF33B, ZNF3, ZNF280C, ZNF841, ZNF225, ZNF771, ZNF350, ZNF175, ZNF460, ZNF426, ZNF608, ZNF747, ZNF681, ZNF487, ZNF529, ZNF79, ZNF652, ZNF19, ZNF362, ZNF598, ZNF703, ZNF550, ZNF395, ZNF605, ZNF215, ZNF148, ZNF134, ZNF77, ZNF385C, ZNF544, ZNF445, ZNF776, ZNF419, ZNF197, ZNF92, ZNF572, ZNF587, ZNF765-ZNF761, ZNF671, ZNF766, ZNF692, ZNF407, ZNF552, ZNF613, ZNF530, ZNF525, ZNF571, ZNF789, ZNF44, ZNF264, ZNF557, ZNF805, ZNF629, ZNF624, ZBTB35, ZNF527, ZNF335, ZNF74, ZNF12, ZNF184, ZNF662, ZNF548, ZNF444, ZNF777, ZNF689, ZNF221, ZNF644, ZNF606, ZNF70, ZNF595, ZNF836, ZNF726, ZNF554, ZNF41, ZNF696, ZNF724, ZNF800, ZNF627, ZNF827, ZNF620, ZNF90, ZNF124, ZNF521, ZNF573, ZNF367, ZNF75A, ZNF774, ZNF668, ZNF628, ZNF143, ZNF808, ZNF408, ZNF181, ZNF782, ZNF587B, ZNF469, ZNF519, ZNF784, ZNF708, ZNF316, ZNF496, ZNF691, ZNF227, ZNF234, ZNF385A, ZNF14, ZNF253, ZNF48, ZNF329, ZNF785, ZNF232, ZNF391, ZNF846, ZNF740, ZNF780B, ZNF600, ZNF804A, ZNF614, ZNF423, ZNF256, ZNF675, ZNF33A, ZNF300, ZNF57, ZNF420, ZNF383, ZNF226, ZNF821, ZNF566, ZNF688, ZNF396, ZNF282, ZNF669, ZNF165, ZNF93, ZNF333, ZNF664, ZNF248, ZNF594, ZNF512B, ZNF697, ZNF770, ZNF32, ZNF440, ZNF473, ZNF480, ZNF837, ZNF235, ZNF746, ZNF491, ZNF775, ZNF263, ZNF717, ZNF76, ZNF619, ZNF174, ZNF704, ZNF616, ZNF607, ZNF267, ZNF586, ZNF714, ZNF160, ZNF665, ZNF778, ZNF561, ZNF567, ZNF230, ZNF701, ZNF43, ZNF585B, ZNF654, ZNF618, ZNF512, ZNF710, ZNF546, ZNF438, ZNF142, ZNF516, ZNF596, ZNF646, ZNF780A, ZNF592, ZNF484, ZNF436, ZNF217, ZNF543, ZNF155, ZNF551, ZNF343, ZNF518B, ZNF428, ZNF16, ZNF22, ZNF672, ZNF136, ZNF506, ZNF816, ZNF555, ZNF680, ZNF518A, ZNF687, ZNF28, ZNF236, ZNF260, ZNF581, ZNF517, ZNF700, ZNF285, ZNF574, ZNF430, ZNF565, ZNF772, ZNF721, ZNF577, ZNF563, ZNF609, ZNF730, ZNF611, ZNF292, ZNF222, ZNF286A, ZNF71, ZNF699, ZNF320, ZNF843, ZNF865, ZNF346, ZNF580, ZNF813, ZNF281, ZNF91, ZNF599, ZNF488, ZNF26, ZNF524, ZNF549, ZNF133, ZNF23, ZNF486, ZNF829, ZNF202, ZNF354A, ZNF830, ZNF146, ZNF302, ZNF655, ZNF277, ZNF347, ZNF410, ZNF416, ZNF324B, ZNF799, ZNF575, ZNF268, ZNF431, ZNF266, ZNF468, ZNF75D, ZNF24
